Source: Rummagene, which extracts columns of genes from supplementary tables. Genes are given as human symbols even where the study used another organism, and not in the table's order.

Genes (5): MCU, MICU3, MICU2, MICU1, SMDT1
Column: cells-11-01993.nxml--Mutated_Protein
Caption: all known mutations of MCU complex components and the associated effects are listed in **Table 2**  Known MCU complex mutations with associated phenotypeMCUMICU1MICU2MICU3EMRE

Paper: PMC9265474
